Gene lists read by software from the paper's tables and supplementary files (Rummagene). Names were converted to human gene symbols, whatever the organism studied; row order is not kept.

Genes (13): DICER1, APC, AKT1, BRAF, CTNNB1, EP300, CHEK2, ERBB4, ALK, FARSB, EIF1AX, CLIP1, EML4
Column: IJEM-29-178.nxml-Table_1-SNVs_and_InDels

Genes (15): HRAS, IDH1, EZH1, NTRK1, KIF5B, NTRK3, FGFR2, MEN1, KRAS, NTRK2, MET, GNAS, FARSB, KDM6A, IDH2
Column: IJEM-29-178.nxml-Table_1-Unnamed_1

Genes (14): RET, NTRK1, PICALM, NF2, MET, PIK3CA, PPARG, NTRK3, NTRK2, PAX8, PIK3R2, RAF1, RNF213, NRAS
Column: IJEM-29-178.nxml-Table_1-Unnamed_2

Genes (13): PTH, ROS1, PPARG, RNF213, THADA, RAF1, PTEN, SLC5A5, SYN2, STK11, RET, SS18, UACA
Column: IJEM-29-178.nxml-Table_1-Unnamed_3

Genes (5): VHL, TSC2, TSHR, TP53, TG
Column: IJEM-29-178.nxml-Table_1-Unnamed_4

Genes (5): BRAF, NRAS, TP53, HRAS, TSHR
Column: IJEM-29-178.nxml-Table_2-Mutations_Identified

Genes (6): NRAS, TP53, TSHR, PTEN, HRAS, BRAF
Column: IJEM-29-178.nxml-Table_4-Gene

Paper: PMC12101746
